Gene lists read by software from the paper's tables and supplementary files (Rummagene). Names were converted to human gene symbols, whatever the organism studied; row order is not kept.

Genes (22): CNOT11, BBS9, C6, CKLF, CD82, SUPT20H, C12orf57, POLR3G, ID1, TBL1XR1, NUCLEOLIN, C4A, PLAC8, POLR3F, MIEN1, C7, C9, POLR3E, C5, POLR3H, C2, C3
Column: Table_1.xlsx-1_Controls-Any_queries_should_be_directed_to_Chamini_Wijesundera_chamini_20_hotmail_com
Caption: Raw data for controls and stroke participants  Click here for additional data file

Paper: PMC8889933
